Paper: PMC9936689 (part 2 of 3)
Gene lists read by software from the paper's tables and supplementary files (Rummagene). Names were converted to human gene symbols, whatever the organism studied; row order is not kept.

Column: 40104_2022_811_MOESM2_ESM.xlsx-Proteins_in_spz-Unnamed_2
Genes (2196): EIF4H, UPK3BL1, DDX39A, TEKT5, SAXO6, ADRM1, UBL4A, TEKTL1, SH3GL1, CAND1, NDUFA11, CYLC2, CS, PA2G4, TEKT1, ABI1, AVEN, CCT4, ZMPSTE24, RPS6, DNAI7, ACTR1A, PKP2, CANX, VAPB, ANKRD17, INPPL1, GPX4, SLC26A6, WARS1, ENO1, B2M, EZR, PFDN4, EIF2S1, VCPIP1, KIF27, SDF4, SPTA1, CFL1, COX20, PRSS55, ARL8B, UNC45A, STRAP, CFAP100, THNSL1, BIN1, FIS1, GALK1, POC1B, SFN, SLC3A2, ASRGL1, RPS3, NDUFB5, SUGT1, CSNK2A1, SEC22B, SPART, ODAD1, TSTD1, KIF3A, DRG1, YWHAH, PBXIP1, ATG3, FLVCR2, NDUFA2, SAE1, RPL27A, HOATZ, HSPA1L, RPS13, IFT38, NT5C1B, DNPEP, CLIC1, COL12A1, PAICS, TUBA4A, DNALI1, PICALM, TWF1, RPL31, CTSL, ATP6V0D1, RPL14, RAB43, STXBP2, ABRACL, PPL, PDLIM1, PLIN4, TXN, EXOC2, VAMP3, HDGF, PLEKHA2, SPCS3, RSU1, SPATS2, ANXA11, LYRM4, TAF15, EFL1, KNSTRN, RPS28, A2M, PCMT1, RPS27A, ALDH3A2, LDHC, AASS, WDR37, SARS2, WNK1, RAB1B, TUBB, PRAF2, SLC25A32, CLIC6, ARG2, CCDC116, SEC14L4, AHNAK2, DGKZ, MIX23, QSOX1, PCNA, KRT10, MAP1A, SAMD15, NHSL3, FAAH, AUH, CEMIP, DYNLT1, PCYT1A, TUBAL3, CARMIL1, STUB1, STX17, PSMC4, NDUFA10, CPPED1, RPL23, SSR3, PPIB, EIF4A3, LRRC51, EIF2AK2, DNAI1, ATP5PO, UPF1, GMPPB, EFCAB3, AP3D1, FLII, PC, DNASE1L3, QARS1, CLPP, ACTRT2, DNM2, PGRMC1, PDHA2, TUBB3, CCDC166, YAP1, CSK, CDC42EP4, RPL22, DHODH, PURB, IMPDH2, CFAP92, SEC14L3, TUBB6, PARK7, PSMA8, DYNC1I2, GHITM, DRC7, MACF1, RTCB, EIF2B3, CST6, GOLGA4, COPS3, EIF4G1, SLC39A11, P4HA1, RPS12, SERPINA1, PLAA, TUFM, DRC3, CNN3, VPS26A, LLGL2, GLIPR1L2, MYO1B, PPID, ROPN1L, LRRC47, TOMM6, ADD3, RPL5, SEPTIN11, NUP93, PAM, CUTC, ABHD11, DAB2IP, TBATA, RANBP1, LMAN2, PSMD9, ALB, PPP6R3, NDUFB10, CCDC6, ATP6V1B2, DNAJB11, GLRX3, ARF4, SEPTIN9, GAPDH, KRT17, FAM114A1, DYNC2I1, CST3, FKBP4, CD109, SART3, PPIA, SPTBN1, GSK3B, FAM169A, CCDC91, NDUFB1, RPL27, ACTN1, TAP1, RPL3, BIN2, SLC25A1, TPPP3, RAB11A, LETM1, MDH1B, MORN3, GCC2, HNRNPU, NUDCD3, NACA, GSN, MAP7, CCDC178, VPS35, ABCF1, NAA30, BCAP31, PSMA3, TRAPPC12, ACP1, SSBP1, SRP68, HSPA9, PGM1, CIRBP, ADO, TXNRD2, SUCLA2, DNAAF4, PODN, EIF1B, HNRNPK, UCHL5, CFAP99, SDC4, PDHB, NDUFB11, IDH3A, MTMR6, FABP5, GLB1L, ANXA8, ZC2HC1B, PCCA, SCGB2A2, ARPC1B, NAMPT, TIMCC, SYNJ2BP, LGMN, SERPINE2, SUMO2, SCN2A, USP8, RBMX, CFAP61, WASF2, TOMM34, SNRPD3, GNL1, IMPDH1, TTC29, TXNDC8, DNAH6, TRIP11, HMGN1, RTN1, GLUD1, CPNE3, RBM39, REEP5, CFAP54, RAB5B, RAB14, OXSR1, RPSA, RPS26, RPL28, RCN3, PSMB5, NDUFS3, PCBP1, SNRPE, GK2, ATP6V1A, SDHAF4, RNASE6, CARS1, TUBB1, ATXN2L, FLNB, DBI, PHB2, MAPT, EPB41L5, PACSIN2, RAI14, ATP2B1, PTPN6, EIF2B5, NAPA, MANF, UBE2M, A1BG, DYNC1H1, SH3BGRL2, PPP1CC, PIP4K2B, PTRHD1, SELENOF, DDX3X, PSMA4, ENSA, DNAJB1, NUP50, RPRD1B, CSDE1, ACO1, CGREF1, G3BP2, CAPZA3, MYO18A, APOA4, RPS9, MAT2A, EFHD2, MYH14, NSUN7, RPS11, ANXA5, RPS8, YTHDF3, ARHGEF37, LGALSL, LETM2, TMEM263, STK10, RPS6KA1, PSAT1, PLIN3, YARS1, CYLC1, CFAP69, UBA6, PFN1, GARIN2, DOCK9, STK33, OSBP2, MICOS13, MT-ND5, CALR, FAM114A2, IDE, SPMAP2, FABP3, ANKAR, PSMD6, SH3PXD2B, IQGAP1, SAXO4, ITGB1BP1, SVIP, CNOT1, TIMM22, PRRC2B, CRISP2, IL4I1, YBX1, RPLP2, PDK3, TEX36, DRC11L, ACR, NCLN, PABPC1, NUP98, PPA1, CYB5R1, GGA1, RAB3D, BPIFA3, PYGB, ACTR10, EIF3L, HAGH, PPP2R2A, ATP5PD, EFCAB5, OSCP1, FXR1, HSDL2, FLNA, SLC30A9, SYAP1, ELOC, RSPH3, SLC2A3, SMS, CPT1B, SPAG16, MYO1C, ECI1, LKAAEAR1, PRELP, SLC38A10, MYO9B, STPG1, LIMCH1, PFKP, AHCYL2, PDE6D, FMNL1, TSC22D4, CFAP45, ZC2HC1A, MAP2K2, EPN3, RAB28, ASPH, STX7, ODAD3, RELA, MCAT, NUTF2, SAXO5, NIBAN2, NPL, KERA, VARS1, RPL18, TSNAXIP1, SLC25A5, EIF4G3, RBBP4, EPHX2, UBXN6, DLST, MARS1, PDIA4, UFD1, SSNA1, CFAP43, PLBD1, PCNX4, FAF2, CFAP210, RAB18, ACOT7, ADIRF, PKM, LUZP2, DYNLT2, NME7, CNPY2, FHIT, CALU, PAWR, KRT6A, PRRC1, EPS15L1, CCDC9, PFDN5, ITGB1, STAT1, GGT1, SMPDL3B, CSNK1A1, YWHAG, MYH11, KARS1, DRC8, SYNRG, MFGE8, TRIOBP, GARS1, DIABLO, SEC16A, FAM81B, ACTN4, KRAS, RPLP1, TIMM17B, COL14A1, COBLL1, CDC42EP1, LAD1, PFKM, TUBA3C, PPP2R5A, H1-4, HIBCH, SBDS, PSMD11, SARNP, HIP1, RAD23B, MSLN, CCDC43, GLMN, TLN2, CPD, HEBP1, ADPRS, NT5E, PDIA6, DKKL1, SPATA19, RPL12, NUDC, LRRFIP1, HUWE1, NQO2, VPS37B, ALDOC, LZTFL1, FGA, GLYCTK, STPG2, LIN7A, SPCS2, TTC1, RBBP7, CCT8, RPS16, SRM, CLTC, ACTR2, HSCB, DARS1, AK7, ANXA2, ISOC2, PDHX, NT5C3A, ENPP3, CAPRIN1, RAB5C, CHCHD3, POLDIP3, DNAH14, ENKUR, CILP2, AXDND1, DSCAML1, PIH1D1, DNAJB2, RNPEP, DIAPH1, LYZL4, ATXN10, ABHD14B, SHTN1, ACE, GOLGA3, QPCTL, SOD2, EPPK1, USP47, CMTM1, ANKEF1, RPLP0, DDX39B, HIKESHI, YWHAE, HADHA, SAXO1, NDUFV1, UBXN7, SKIC2, EIF2B4, PPFIA1, CFAP144, SGTA, PRPSAP2, SLC2A5, PPME1, STMN1, POLL, CCT3, MSN, SNAP29, NAGA, TMEM190, WDR64, AGR2, KRT14, GLIPR1L1, PDIA3, SFXN3, ANXA4, HSPE1, GNAQ, MMAB, CFAP65, PFKL, ALDH6A1, HTRA2, VCL, H2AZ1, STOML2, ROCK2, PLCZ1, TSGA13, QRICH2, PSMD14, GARIN5A, SIAE, NDUFB9, IZUMO1, LRRFIP2, PYGM, SERPINF1, SPAG8, BDH1, FKBP1B, DRC4, TSSK4, ACTG2, KLC3, BZW1, CCT6A, OAT, HEATR9, TBK1, NOB1, MROH9, RPL34, TXNDC5, DHRS12, DNAH10, TES, MAP4K5, OXCT1, SH3GLB1, DPYSL2, AK3, OPTN, RPL4, H2AC21, QDPR, RPL7A, RAB2B, OTUD6B, TEX29, SPA17, XRRA1, TUBB4B, RPS4X, HADHB, MAPK7, FLNC, PKN2, CIMIP2A, CUTA, CLYBL, NAP1L4, APEX1, CETN3, BBS2, CKB, ARSA, MYH7, RPS10, VAT1, ATL3, GNB1, SNX1, NDUFV2, CCDC63, HDDC3, ARPIN, ACAD9, DNAJB8, IDH2, RHOG, MORN5, PACRG, AGPAT5, NDUFB4, SNX6, VAMP8, SPTAN1, AGA, LDHA, ELOB, FASN, PRCP, NMRAL1, PSMD7, RSPH6A, SPAG6, PGAM1, EHD4, FUNDC2, PALM2AKAP2, DNAJA3, CFAP263, SLC25A11, STRN3, ERLIN2, ACTBL2, FUBP1, ARFGAP3, LAMP2, ADSS2, MYH10, GFUS, NDUFB8, CYC1, CCDC38, SNCG, NUP155, PKIB, HMOX2, RPL13A, EIF2S2, ALDH1A2, PPM1B, PRDX4, RPS6KA3, NDUFC2, SLAIN2, TPM4, PGK1, ATP1A4, PSMC2, NQO1, RAB1A, TPD52L1, COPZ1, CSN2, BCL2L13, NAXE, MDH2, CYB5D1, VIM, BLVRB, TEX47, MYDGF, SDCBP, CSTF2T, REPS1, DNAH17, RPL29, CHMP2B, UQCRQ, G6PD, CCDC8, CLPX, CLIC4, MS4A14, CNBD1, PGD, RPL36, PRKAA1, LARP1, AKAP9, TMX1, RAB7A, CLTA, EIF3I, NIPSNAP3A, TMOD3, ABRAXAS2, COPA, SUCLG2, MYO1E, UQCRFS1, PITPNA, DNAI2, CARHSP1, RASGRF1, ATP1A1, COIL, PDE4DIP, PDE10A, ECI2, SCAMP3, CSE1L, DNAH11, FUS, MT-CO2, CCDC22, NAA10, SLC25A10, WIPF2, CSN3, RPL19, CAPZB, PTGR1, NAE1, SRRM5, ASNS, NUDT5, IGBP1, BAIAP2, HSPA8, ALDH4A1, ALDH7A1, TIMM50, ACSL6, CSN1S1, PCCB, LRBA, AIMP1, RPL10A, FER, MNMIP1, VWA5A, NDUFS4, LMNA, SPATA24, AP3B1, TXNDC2, DHRS7B, SKP1, DNAJA1, IDH3B, CGN, CTSF, MTOR, EGLN1, RBM17, GRPEL1, NDUFA5, IST1, EIF5, ATP5F1E, CCDC87, SPEF2, WFS1, IRAK4, CISD1, TEX50, PPM1A, FKBP5, EIF6, SCLY, ALDOA, BIN3, EIF3E, SERBP1, DLAT, EIF1AX, MARCKS, VIL1, CAMK4, AGT, IMPA1, APPL2, CTNNA1, RPL13, GLUL, UBL7, SEC11A, S100A14, CAST, MYL6, TKT, JPT2, OSGEP, ATP5F1A, MISP, FAM161A, PDLIM4, AK9, SLC44A5, EFHC1, TJP1, PSMD5, ASPSCR1, LARP4B, RASSF4, S100A2, JAGN1, RPL11, PMPCA, ARPC1A, EFHB, VDAC1, GMDS, CCT5, METTL26, PHB1, DNAAF2, LRGUK, VPS52, COA3, UQCRB, BAG5, ZAN, ARF6, RIBC2, CTTN, CFAP184, SCAMP1, NFU1, AKAP13, RDH11, RABEP2, ESD, TTR, ACADS, ROPN1, PTMA, PKN1, PYM1, SEPTIN7, CHID1, KLC2, GPX1, DPY30, C1orf116, MAIP1, CEP135, RSPH1, NADK2, SARS1, PPP1R21, GSTP1, PFDN1, CMPK1, HINT3, ACACB, NDUFA6, PSMD2, PSMC1, ACSL3, CHMP7, UCHL3, DYNC1LI2, ADK, ITIH4, ATP5IF1, WBP2NL, ALDH9A1, MYL9, TBCA, UBA7, ISOC1, EEF1E1, IFT122, MAP4, RUVBL1, SVIL, LSM14B, CCDC81, LMNTD2, EIF3J, ZYX, C3, KIF1A, ATP2A2, IPO5, PSMD1, CMTM6, KPNA4, AQP7, HYOU1, ATP2B2, YWHAB, RPL38, KRT19, PABPC4, FTMT, PPP1R7, LMAN1, GDE1, MICALL2, ACTRT3, TNFAIP8, RAD23A, EEF1A1, UACA, KCTD12, CDC42EP5, PSMD3, TTC6, UBAP2L, STPG3, XPNPEP1, SCO1, YBX3, VPS13C, STKLD1, RPL21, TOMM22, COPS4, NAXD, MYH9, HSPH1, LLGL1, STXBP1, HDHD3, AHSG, NDUFAF4, SCCPDH, BAIAP2L1, DNAH9, ACTR1B, SDR39U1, NEDD8, HADH, FSCB, ANXA7, LTF, PDPR, ARFGAP2, STX2, CYCS, ENO3, FH, COX5A, SRA1, RPL9, EIF3D, SEC23IP, MME, CEP43, PMPCB, H1-1, PTBP1, EIF1, CFAP91, S100B, NNT, AK2, PKD2L2, AFG1L, DDI1, IQGAP2, NHERF1, MOGS, COPB1, SLC16A7, TTC16, GNAS, ACOT13, ZMYND10, TMC4, ASS1, EEF1G, ERO1B, TOLLIP, OSBPL3, CFAP74, LPP, KIF3B, CCDC124, MIMS1, DYNC2LI1, ME1, EHD1, PCBP2, H1-10, ARAP1, COPB2, SPMIP10, SPEM2, FSD1L, PPIP5K2, COPG2, KLHL10, COX6C, CCT7, LRRC43, ERGIC1, DRC9, LSM3, NDUFS2, SPATC1, PASK, STX12, HTATIP2, HSPA1B, ATXN3, FDXR, EIF3C, CBY2, SPAG9, CLASP2, AGFG1, AKAP12, SELENBP1, TJP2, KRT18, CFAP77, CD2AP, PPP1CB, MYO5C, UBXN10, MTHFS, TFAM, GEMIN6, PIP4K2A, KRT1, URI1, TIMD4, ADGB, STK25, SERPINH1, SCIN, DPP7, SLC25A31, FAM120A, SET, CA2, PAM16, RALA, POC1A, NANS, SSR4, PSMB7, FGB, PDXDC1, EPB41L2, SQOR, RPS7, SEPHS1, ETFDH, CYB5B, TLN1, IRGC, SDHA, MUSTN1, EEF1D, CCDC42, UBQLN1, APOA2, GSPT2, DNAH7, CETN2, KIF9, HSPA6, TCHP, ALMS1, RPS17, CRAT, MARCHF10, SLC9B1, CDK5, PSMB6, FRYL, EPS15, SULT1A1, ENO4, H2BC5, TIMM21, SPAM1, LANCL1, EXOC6B, SPATS1, HIBADH, PFKFB2, SNW1, NDUFA8, REPS2, SNAP23, PTPA, ACAA2, FTH1, DNAJC15, PIK3AP1, TUBB2A, CAD, RPAP3, DDX6, TMOD1, ST13, CIMIP2C, ENAH, TTLL12, SNX2, LRPAP1, GPD1L, HOOK3, DMAC2L, MCCC2, GSTO2, ISYNA1, EIF3M, AKAP14, CNBD2, DOCK1, FDX2, DBNL, PHOSPHO1, NSFL1C, EEF1A2, GPD1, H1-0, UGP2, NUCB2, COX7A2L, DNAH3, CYB5A, HSP90AA1, BAG1, CSNK2A2, KRT8, AIP, PSMA2, ARMC3, NUCB1, METAP2, ATP5MK, GARIN3, CRISP3, ANGEL2, TEKT2, GPD2, GPI, EWSR1, GOLM1, CCDC146, PSMC6, MNS1, PDK2, FAM228B, DCDC2, ATF6, KTN1, TEKT4, ANKS1A, ETFA, CNDP2, LRRC59, LASP1, ALYREF, CARS2, PPP1R2, MPST, APEH, KRT5, ARCN1, EIF3A, NDRG3, HSD17B8, PRPS2, DYNC1LI1, STOM, CAPG, ARF5, H1-3, LRRC46, TSSK2, ATP11C, CABCOCO1, SPATA31F3, TMED10, PSMA5, HNRNPD, ARPC4, CLNS1A, DYDC1, SH3GLB2, TBCC, SWAP70, LDHAL6B, ATP5MG, REEP6, PRDX6, STK4, VPS4B, CAPN1, DCDC2C, INSL6, MTX2, SKAP2, SPACA7, NIT2, CAPZA1, ATP6V1E2, HSPA4, AIFM1, PRDX1, SNX4, KHSRP, VTA1, SPTLC1, MYCBP, PISD, SEPTIN12, STPG4, ARMC10, ZPBP2, EIF4ENIF1, RAB2A, HNRNPR, LONP1, TEX55, APOO, RTRAF, RPL23A, F2, PARP1, HID1, BAG6, CFAP20, AHNAK, COX16, PRXL2B, ACADVL, VAPA, EFCAB14, SDF2L1, MRTFB, HNRNPA2B1, EIF4B, S100A11, BBOF1, SAR1A, CFAP157, LAMTOR1, RPL6, ACADM, ACRBP, RPS23, RPN1, SPATA17, FXR2, RNH1, DOCK5, CBX3, TEKT3, LSM14A, ZFYVE16, PLBD2, IMMT, EFCAB8, ACAT1, PPCS, GOT2, CCDC183, APOC2, STAU1, RP2, RPS18, SELENOV, ATP6V1B1, HMGCL, MAP2, USP14, ARFGEF3, SULT1C4, CAMSAP3, HSPB6, SLC25A13, MLF1, SORD, SLK, NUDT9, RBM26, ATP6V1G1, DHX29, EXOG, EPCAM, DPYSL3, H4C9, IQCF1, RSPH14, HBB, NUCLEOLIN, TIMM44, DNAJA4, EIF5B, VWA8, OGDH, WDR44, ARFIP2, SPATA4, SLC25A12, MSRA, ACTB, CCN1, GFPT1, GDPD4, OLA1, RSPH10B, FNDC8, SLCO6A1, KIF13B, CFAP161, CHMP2A, PDZK1, RAN, HSBP1, PSMD4, KRT3, CHDH, BCAS3, CRYZ, AAMDC, OVGP1, SLC25A6, PHGDH, BCAS1, DNAH12, CPNE1, SPATA45, CT47B1, SRPK1, TPI1, TMEM209, NME8, MVP, SPACA1, ARHGEF18, IARS2, RAB8A, TMEM143, EXOC8, SPMIP6, SEPTIN6, PROM1, ETFB, AHCYL1, ACTL9, NME9, VDAC2, SF1, NDUFV3, KRT4, ABHD10, NAA50, FKBP11, CFL2, PDXK, GAPVD1, ODAD4, TMEM205, COPG1, CIAPIN1, NDUFA9, CHMP5, VAMP1, NFS1, UBA5, PAK2, PPEF1, EPS8, AKR1A1, MAPK1, RAB27B, RPS3A, ODF2, AGR3, WARS2, CPVL, MTDH, PSMB2, STOML3, MRI1, ARHGAP27, PGM3, AK8, LRRC71, MPP1, CCDC121, SPG7, CIMAP1D, WBP11, IFT46, SPAG17, TCP1, RCN1, ALDH1A1, NIPSNAP1, PFN3, ME2, RPS14, SLC25A42, AZGP1, SCRN1, SIRT5, VPS13D, RHOA, UBA2, SUGP1, SUB1, SND1, CFAP70, COX6B1, RARRES1, DYNLRB2, VPS4A, TSC22D1, GPR161, NDUFB7, SLC25A20, CPT2, AKR1B1, ZNF185, STRN, UPF3B, FADD, BOLA2B, MIA3, NAP1L1, BTBD16, SYNCRIP, CKAP4, OS9, MMEL1, KIF5B, DNAI3, PDAP1, SLC22A14, EPB41L1, PACS1, NPM1, PRRC2A, DDX17, LRRD1, SOD1, TFG, KNG1, PPP1R16A, C1QBP, ANXA6, DNAH2, ACTL7A, ZMYND12, ATP6V1G3, GSTT2, ATP6V1E1, NDUFA12, NADSYN1, LRRC18, CIB1, GNPTG, SLC34A2, ATP5MF, KYAT3, AKAP4, GNA13, ERLIN1, TBC1D15, CFAP298, COTL1, SEPTIN2, UBA1, RPS5, DDX1, AGRN, KRT79, PPP2R5C, ROCK1, TSSK6, ECHS1, DNAJC7, P4HB, EIF4E, ATIC, OPLAH, APRT, CAPN2, SERPINB6, NUDCD2, PSMA7, DRC2, CCDC83, CDC42, LAMA3, HSD17B10, IFT43, LRRC23, SH3BGRL3, ACSS1, OXR1, PPP2R1A, ADAD1, SH3GL3, CPQ, HNRNPM, L2HGDH, PPP1R36, APOL1, ADSL, APMAP, ISCA2, GET3, UAP1L1, KGD4, TPD52L2, SPMIP7, PDLIM5, CRYAB, FANK1, DRC10, YWHAQ, NUBP2, HK1, CFDP1, TMSB10, CDC37, CFAP36, EIF3G, COPS9, GCSH, COX4I1, PGS1, DNAJC19, ELP1, PRKACA, NUP214, PRDX5, PSME1, UMAD1, HNRNPH2, ECH1, GNE, CAP1, TEX52, BBS1, CAPNS1, GRK2, EFCAB10, RABEP1, TUBB2B, TMEM126A, UGDH, CNPY3, PPP1R12C, PSMA1, HSP90AB1, WDR1, CAT, ATP6V1D, CIMAP1A, ARL13B, EFCAB6, TRIP10, CFAP57, GANAB, CCDC50, MAPK3, GALM, CEP41, DNAJB13, GAPDHS, COPE, LACTB2, LIMA1, CHMP4B, ARHGDIB, RUVBL2, PLG, DCPS, RPL8, IQCH, ALDH2, MTAP, DYDC2, XPNPEP3, GPRC5C, DNAJC11, SPMAP2L, GATD3, SPAG1, STX5, MYCBPAP, TPD52, MLYCD, RNF214, AP2A1, ADA, SNX5, NSF, G3BP1, LAMP1, DNAJC5G, PAK1, CLPB, ATP5PB, GPHN, PHPT1, NUP62, AMZ2, TSPAN8, ATP2B4, ANKRD13A, CFAP299, BAG3, CCDC90B, TAMM41, LTA4H, CFAP251, SLC25A3, SPMIP1, COX5B, ARHGEF7, UCHL1, ATP6V1H, RSPH9, CHGB, RANGRF, SUCLG1, ANXA1, HSPA4L, IFT57, NME5, HBS1L, AARSD1, TPM1, VRK3, MCCC1, ACYP1, CYBRD1, DNAJB6, CRYBG2, HEATR5B, TPM3, FXN, NHLRC2, GDI2, LDLRAP1, PRKAR1A, LRRC72, ERP29, NDUFAF5, GRK3, ATXN2, SRPK2, HINT2, CIMAP2, NUFIP2, PDP1, CETN1, DNAH8, MTX1, DUSP21, TALDO1, USO1, NAPRT, FAM120C, NDUFAF2, TPM2, MARS2, TARS2, FTL, SCYL2, CC2D1A, VASP, CLU, SEPTIN4, PPA2, SPESP1, YKT6, ACTG1, CLXN, FUCA1, RAB5A, PEBP4, DNAI4, CAPZA2, AOX1, SDHB, UGGT1, DNAJA2, POLDIP2, THRAP3, RAB23, AARS1, REXO2, SLC4A1, NDUFS1, ENTPD1, KIF21A, CFAP126, TARS1, KPNB1, ARHGDIA, RPS15, COPS8, NARS1, EEF2, CCDC39, TRIM25, AACS, MTHFD1, PDHA1, ZNF474, DNAJC3, USP5, CLEC12B, PIWIL1, SRP72, DOCK7, H1-2, MSI2, TF, CCT8L2, ITGB4, VWA7, CCDC40, RAB10, NDUFS7, NDUFAB1, EEA1, MDH1, SLC26A8, MYO1D, UBE2N, OTUD4, GSTT4, MRTFA, PGAM5, IDH1, GNAI3, ULK4, EIF4A1, APOA1, PIERCE2, CDC42BPA, SLC25A4, PRDX2, NUMB, CYFIP1, TBCB, CKAP5, VAMP2, MARCKSL1, TXNRD3, LRRC34, PSIP1, EQTN, PTMS, MAGED2, SURF1, NUP54, PSMB1, IQUB, RARS1, FMR1, XPO1, UQCRC2, ADAM32, HSP90B1, GIGYF2, TPPP, EIF5A, GLOD4, COX7A1, AAK1, API5, NUP35, RPL26, GDI1, MMUT, UTRN, ACOT9, DNAL1, ANKRD54, PYGL, ATP5ME, GORAB, PRUNE2, PCSK4, TEX26, TSSK1B, GSTM3, UBE2V2, RPL35A, IFT74, CNOT12, DCTN2, NUP58, PLEKHG7, SEC31A, IARS1, RHEB, HSPB9, HSPA5, PSMA6, MTHFD1L, CAPS, CRIP2, SEPTIN8, MS4A13, RPL10, ARHGAP1, HSPD1, ZRANB2, HNRNPF, DPP3, CSTB, CCDC180, WASL, ALDH5A1, PIP5K1A, PEBP1, ATP8B3, CSNK1G2, VMA22, DNAH1, PPP3CA, SPR, MTPN, PRPSAP1, PCYOX1, SLC16A1, RPL17, MYG1, CABYR, SMIM20, ZC3H15, PPP2R1B, EPN1, AP3S1, EFHC2, CDC42BPB, ATP5F1B, AKAP3, SNRPD1, MT-ATP8, PCLO, RPL30, RSPH4A, RIDA, PPP4R1, AP1S1, SLFNL1, DDT, EDC4, FDPS, PSMC3, TXNRD1, PRKCSH, TUBA1B, MYO5A, FARSA, PRKAR1B, TRAP1, GMPPA, GOT1, RABGAP1, FSIP2, TST, PDCD6IP, FAM162A, COPS7B, TRIM65, HDLBP, HSPB1, EML3, RPS21, BBS9, CSPP1, DCTN1, DSP, CLMN, SEPTIN10, LARS1, RPS2, NDUFB3, DNM1L, MRRF, GIT1, RPS25, NDUFA7, DUSP28, DNAAF1, RPS24, GNAI2, CHMP4A, RAB13, ZPBP, PPP1R13L, HNRNPDL, EIF4A2, USE1, LDHB, SLC6A16, NMT1, CLINT1, SRR, TPPP2, BSG, FLYWCH2, RCN2, LAP3, MYO6, AFG3L2, PDCD4, TAGLN2, DNAH5, TGM2, RDX, PGP, MBLAC2, SEPTIN5, UBE2V1, STAU2, AP3S2, MUC1, PTGR2, APPL1, CCT2, RAB6A, AGPAT3, WDR87, KRT7, DDX31, CRABP1, TKFC, CALD1, ARFGEF1, EIF2S3, ARL3, RALB, UQCRC1, EIF4G2, RHPN2, MTRES1, DYNLL2, GSS, CFAP58, RPS20, DLEC1, MGAT4D, ODAD2, EPB41, KTI12, FARSB, SPACA9, DYNLL1, NDUFS6, FBP1, CFAP52, GGH, STIP1, AK1, HSPG2, MYO5B, GAK, TPP2, GORASP2, ATP5F1C, FN3KRP, CACYBP, SRGAP3, EPB41L3, RMDN1, MAP7D1, IGFBP5, TPCN2, CATIP, HDAC11, NPEPPS, SAMM50, PPP1R12A, RRBP1, KHDRBS1, ARFIP1, PGAM2, BASP1, NDRG2, PNPT1, MAPRE1, IZUMO4, PCNP, GLIPR2, PRKAR2A, FAM170B, ACO2, MAP1B, COL18A1, GOLM2, OTUB1, NTPCR, STYXL1, LYRM7, PITRM1, ARHGEF16, ARHGEF12, DPCD, YWHAZ, HSPA2, RGS22, SERPINB5, CFAP97D1, SPATA18, ATP5PF, TTC12, DRC1, CBR4, CCDC196, CCT6B, PSMC5, DNAJB9, TUBA8, UBR4, NUP205, EPRS1, TMEM210, KLC4, TBC1D4, ATP6V1F, GCN1, SRPRB, ATP5F1D, RACK1, CIMIP4, RASAL1, RPS19, PNPLA8, COA1, EDF1, NUP210L, ETF1, NIPSNAP2, TOM1L2, BHMT, BDNF, CFB, CNOT3, UBXN11, SSB, ANKRD45, PRKCA, CATSPERT, PSMB4, CCIN, NDC1, GLRX5, THYN1, CSNK2A2IP, OCIAD1, CDV3, SPMIP9, CCDC136, FAM221B, STX18, CFAP119, ATP1B3, TOM1, DYNLRB1, TXNDC9, DLD, NDUFB6, PRRC2C, STX3, UBFD1, VCP, NDUFA13, PDCD5, PRMT5

Column: 40104_2022_811_MOESM3_ESM.xlsx-List_of_SIP-Unnamed_2
Caption: A total of 2**3**  Additional file 3: Table S3. List of all sperm-interacting proteins and prediction of conventional and unconventional secretion pathways by Outcyte and SignalP and previous reports in oviduct extracellular vesicles
Genes (244): TXN, MYH10, RPS7, SEPTIN8, ADIRF, A1BG, WASF2, EPB41, DYNC1I2, FLII, PDIA6, FARSA, ACTG1, RPS20, PFKL, ACTB, MARCKS, SLK, EIF3G, PPIA, CHMP5, ANXA8, CLINT1, LARP1, RPL13, SNX2, CKB, TWF1, UBQLN1, ACTBL2, DCTN2, HSP90B1, PDIA3, SERBP1, RPL27, BIN1, NUCLEOLIN, HNRNPK, DPYSL3, RPL28, NHERF1, EPB41L3, PDLIM5, YWHAQ, SNX5, PRDX6, KRT8, EEA1, PDXDC1, AHNAK, DYNC1H1, CDC42BPB, MYH14, MAP1A, PAK2, RPL3, FKBP5, FLNA, EIF3I, HSPA4, VPS13C, MYO6, TPD52, RRBP1, OSCP1, ANXA4, CARMIL1, HYOU1, SERPINH1, CAPS, RPLP0, CACYBP, EIF4A1, TMOD3, TPM1, PSME1, NT5E, DBNL, AIMP1, RPL4, ENPP3, GSN, TPD52L2, RPS25, GAPDH, RPS17, WNK1, ANXA1, CD2AP, ALDH1A1, UBE2N, ALDH3A2, BASP1, MAP4, PDIA4, KRT7, KRT18, MTHFD1, DYNC1LI2, TLN1, CIRBP, LRBA, TUBA4A, RPL31, RPS10, RAN, PRRC2C, EIF3A, MYL6, PYGL, HSPA5, RPL17, EIF5B, PHGDH, HDLBP, RPLP2, ABCF1, TPM3, RPS5, G3BP1, MARCKSL1, MSN, FLNC, RPS24, CKAP4, EFHD2, CTNNA1, RPL10, CD109, FUS, CAPRIN1, HSPA8, EZR, OVGP1, PDAP1, STRN3, RCN1, RPS8, PLIN3, CNDP2, SPAG1, LASP1, DNAJC3, RPS18, LRRFIP1, AHNAK2, RANBP1, DYNLRB1, STIP1, MYL9, CAPZA1, EPRS1, YBX3, HDGF, CNOT12, MYO1C, TUBA8, SPAG9, MAP1B, SUGT1, EIF2S2, COPG1, TFG, PABPC1, STOM, GPX1, MAP2, FKBP4, EPB41L2, SEPTIN2, COPB2, USO1, FLNB, PTMA, KIF13B, NUFIP2, EEF1A1, RPS3A, PRDX1, BCAS1, YARS1, DCTN1, NAP1L4, HSPB1, PPP2R2A, RUVBL2, CDC42, RPL9, SEPTIN9, LAD1, MYH11, RPSA, PDXK, RPAP3, PDCD4, MAGED2, SCIN, ARFIP1, UBA1, ANXA5, STMN1, RAB5B, PPID, SCAMP3, MYO18A, IFT74, PABPC4, TPM4, DARS1, RPL26, TKT, KIF5B, MYH9, EIF4G1, KRT19, EEF2, ARFGAP3, TPPP3, HSP90AB1, CTTN, CFL1, RPL6, COL14A1, YBX1, PDLIM4, RPL5, RPS4X, ANXA2, NUDC, AARS1, RPS3, RCN2, EIF1AX, EPHX2, RAB1A, TES, SPTAN1, PDLIM1, DIAPH1, RPL18, RPL7A, PDCD6IP, CLIC1, RUVBL1

Column: 40104_2022_811_MOESM3_ESM.xlsx-Oviduct_EVs-List_of_sperm-interacting_proteins_SIP_identified_in_oviduct_extracellular_vesicles_oEVs
Genes (190): FLII, PDLIM5, GSN, KIF5B, DIAPH1, DYNC1H1, HSP90AB1, STIP1, MARCKS, FKBP4, HSPA5, SPAG9, FARSA, TLN1, GAPDH, BASP1, FUS, SERPINH1, CD109, RPL28, RPL13, EZR, ANXA5, RPL4, SNX5, CTNNA1, CAPRIN1, RUVBL1, EIF4A1, A1BG, RPS20, ALDH3A2, DYNLRB1, RPLP0, HSP90B1, EPB41L2, CARMIL1, VPS13C, RPS3, ACTG1, ENPP3, LRBA, RPL17, DPYSL3, YWHAQ, CTTN, YBX1, ALDH1A1, RAN, MYO1C, EPB41L3, TPM3, TPD52L2, MAGED2, CKAP4, MAP4, HSPB1, MYO18A, PYGL, PDIA4, LRRFIP1, CKB, PSME1, PRDX6, EIF3G, DCTN1, MAP1B, EIF2S2, ARFIP1, RPAP3, TUBA4A, ACTB, PDIA3, EFHD2, STRN3, TPPP3, IFT74, NAP1L4, SPAG1, MARCKSL1, MYH14, RPL18, SPTAN1, DCTN2, CHMP5, CDC42, RPSA, RAB5B, EIF3I, CACYBP, EEF2, HYOU1, RPL6, MAP1A, RPL9, CDC42BPB, RPS17, LARP1, UBA1, CAPS, NUCLEOLIN, USO1, CNDP2, TFG, CAPZA1, RPS18, KIF13B, MYL6, PDLIM1, AHNAK, HSPA8, PDIA6, CLINT1, PDCD4, RPS7, NT5E, MYH9, EEF1A1, KRT8, COPB2, RAB1A, DNAJC3, RPL10, RPL3, AIMP1, EIF5B, PAK2, CLIC1, MSN, TKT, HNRNPK, TXN, RPS3A, FLNB, PPP2R2A, ABCF1, RPL5, RPL7A, DYNC1LI2, LASP1, EPB41, EPHX2, DYNC1I2, MYH10, RPS8, PABPC1, ANXA8, MYH11, SCIN, PPIA, PDXK, COPG1, KRT19, ANXA1, SNX2, SERBP1, PABPC4, ANXA2, OVGP1, CD2AP, HDGF, NUDC, COL14A1, RPL27, STOM, EEA1, HSPA4, OSCP1, RUVBL2, EIF4G1, HDLBP, TES, RPS5, KRT18, PRDX1, SCAMP3, PDCD6IP, KRT7, ANXA4, MTHFD1, TWF1, MYO6, FLNC, EIF3A, PFKL, FLNA, NHERF1, ACTBL2, MYL9, CFL1

Column: 40104_2022_811_MOESM3_ESM.xlsx-Oviduct_EVs-Unnamed_1
Genes (314): RPLP0, PDCD6IP, EPCAM, PRDX2, CKMT1B, PI4KA, APOH, RPL13, MUC1, TXN, PPIA, CHMP4B, UPK3BL1, SEC14L3, ANXA3, ENO1, TPPP3, RARRES1, GPRC5C, MYO1B, VASP, GLIPR2, HSP90AA1, EIF5A, CDC42, PYCR3, PRSS3, GNA11, TGM2, RUVBL2, NSFL1C, LASP1, RPS3, NDRG1, YWHAQ, SYTL1, S100A4, ITGA3, PROM1, EIF4A2, EEF2, SLC2A1, STX3, RPL27A, ATP2B1, NUDC, CCT4, ACTN4, CDK14, CD46, PABPC1, TMC4, SRI, LGALS1, PPP1R16A, SLC44A1, CAPS, DYNC1H1, C3, PKM, SELENBP1, TALDO1, PDIA3, PGK1, MYH9, FASN, PFN2, SLC44A2, AARS1, FGA, VPS4B, GNAS, FGG, CPNE3, SRC, DMBT1, ATIC, HSPE1, ITGA6, PPL, RPL7A, LDHA, RAB11B, DSTN, RNPEP, CAP1, PGD, TF, PDXK, ATP2B2, FBXW9, CNDP2, ATP5PD, MDH2, HSP90AB1, TPRN, RPSA, CPNE1, RALA, SLC44A4, MYH14, GGT1, SCIN, ATP5F1A, DPYSL3, MUC4, SEC31A, NT5E, CD109, MVP, RPL8, RAB7A, BASP1, ANXA8, HBA2, AGRN, ANPEP, FLNA, HBB, AK1, AHNAK, ATP1A1, PRDX6, KIF13B, CLIC4, SLC25A5, SPAG1, RAC1, CD9, EPHX2, EHD1, GNAQ, GSTP1, RPL12, DYNC1LI1, HSPG2, CLIC1, MSLN, PGRMC2, GAPDH, GSN, DGKB, RPL11, OSCP1, NHERF1, HSPD1, HSPB1, RPL4, CRYAB, PHB1, UBR4, TKT, DDX17, ALDOA, LLGL1, ARF4, ATP5F1B, ITGB1, ANXA5, PSMC4, CAPZA1, FLNC, HSPA5, GNB2, HSP90B1, HSPA1A, HSPA9, RPL19, ACTR1A, FLNB, TPI1, CRIP2, LY6G6C, ACTBL2, ROPN1L, UBC, CYFIP1, HNRNPK, CTNNA1, C6orf132, ALDH1A1, IQGAP1, UBA1, AQP5, RPL18, MUC16, PVR, HSPA4L, TUBB4B, RNH1, ACE, PLEC, MAP4, RPS17, TUBA1A, SDCBP, MYOF, VDAC1, VWA7, PRPS2, SNAP23, OVGP1, PRDX1, GPRC5A, RSPH4A, SLC4A1, FN1, RPS5, NME9, EPS8L1, FGB, SCAMP1, MFGE8, GNAI2, S100A16, EEF1A1, MTHFD1, NAPG, BAIAP2, ANXA11, CSRP1, MARCKSL1, ANXA7, PGAM4, ITGB4, PODXL, MYO1D, RAP1B, RAB1A, DCXR, MYO10, RPS7, RPS8, GNAI3, GDI2, PDLIM5, STXBP1, PDLIM1, CLTC, SEC23IP, S100A14, RUVBL1, STXBP2, ST13, CKB, STOM, YBX1, PEBP1, PCBP1, EHD4, ENPP3, HSPA4, SLC29A1, S100A11, LLGL2, IGLL1, LRRFIP1, A2M, CAPN5, HSPA8, WDR54, IGL, ALB, RAB5C, RPL18A, MYO1C, RPL6, MSN, PDIA6, LGALS3, CIB1, NIBAN2, AK7, CCT8, TGM1, RPL14, NPTN, AP2B1, DYNC1I2, RPL3, LRBA, YWHAZ, FKBP4, ANXA2, CLTA, MIF, ANXA1, ABHD14B, FHL1, SPTBN1, GNB1, TAGLN2, EZR, UPK1B, PARK7, ALDH3B1, MYO6, RPS4X, RPL7L1, RPS6, CFL1, FGFR2, CLU, CCT7, AIMP1, DRC5, IDH1, VCP, CAPN1, CRB2, VDAC2, TLN1, EPS8L2, ANXA4
